Paper: PMC8213687 (part 2 of 2)
Gene lists read by software from the paper's tables and supplementary files (Rummagene). Names were converted to human gene symbols, whatever the organism studied; row order is not kept.

Column: 41598_2021_91742_MOESM4_ESM.xlsx-mild_mix_female-ctl_vs_mildEx_25; 41598_2021_91742_MOESM2_ESM.xlsx-mild_mix_female-ctl_vs_mildEx_25
Caption: are the unique DEGs in either E and A sub-phenotypes of COPD (see Table **S4**)  Supplementary Table S4C
Genes (27): CEACAM6, SLC26A2, CLDN10, KDELR3, FUT3, TNC, KRT23, GMDS, ATP6V1B1, CYP27A1, KCNE3, SAT1, MT-ND1, PARM1, SLC5A8, CD44, NQO1, SLIT2, S100P, LMO3, DNER, CORO1C, CEACAM5, UPK1B, SERPINB5, SCGB1A1, DPYSL3

Column: 41598_2021_91742_MOESM4_ESM.xlsx-mild_mix_female-ctl_vs_mildEx_50; 41598_2021_91742_MOESM2_ESM.xlsx-mild_mix_female-ctl_vs_mildEx_50
Caption: are the unique DEGs in either E and A sub-phenotypes of COPD (see Table **S4**)  Supplementary Table S4C
Genes (64): SHARPIN, WNT5B, ORAI1, PARM1, SLC5A8, ATP1B3, SAMD9, TM4SF1, CA12, HSD17B13, CEACAM6, CFB, FKBP11, CLDN10, LONP1, KDELR3, NEK6, CYP2A13, SLC26A2, MUC5AC, CX3CL1, PTAFR, ZDHHC1, DPYSL3, GALNT5, CCDC8, SLIT2, ATP6V1B1, TNS3, UPK1B, SAA1, CORO1C, CEACAM5, SSNA1, HK2, SERPINB4, CD44, DSC3, PAM, XAB2, ANAPC11, SCGB1A1, FGFBP1, SERPINB5, ASTN2, GABBR1, FHOD3, AP2B1, WNK2, AKR1C2, CYP1B1, UNC93B1, PROS1, GAS6, TNC, PER3, FUT3, ANXA3, CLU, IRAK3, PFKL, MUC13, TCN1, SACK1D

Column: 41598_2021_91742_MOESM4_ESM.xlsx-mild_mix_female-ctl_vs_mildEx_75; 41598_2021_91742_MOESM2_ESM.xlsx-mild_mix_female-ctl_vs_mildEx_75
Caption: are the unique DEGs in either E and A sub-phenotypes of COPD (see Table **S4**)  Supplementary Table S4C
Genes (65): S100A2, TFCP2L1, TNC, UCHL1, SERPINB7, SLC39A8, EPB41L2, TM4SF1, GALNT7, CLDN10, CEACAM5, IRAK3, IDO1, LAMP3, FOLR1, ATOH8, SCARA3, WARS1, DSC3, FGFBP1, VGLL3, GAS6, TCN1, BACE2, CA12, NEK6, ANXA3, FUT3, FHOD3, DPYSL3, UPK1B, AGR2, EFNB2, SRD5A3, CEACAM6, MT3, CCDC8, DEGS2, SRPX2, KDELR3, HSD17B13, SLIT2, IL1B, SAT1, CRACR2A, DUOX2, SLC5A8, SERPINB4, HK2, FKBP11, CLU, MTHFD2, MT-ND5, KRT6A, SAA1, ATP6V1B1, COXFA4L3, BIRC3, HDAC9, ZNF853, ASTN2, GALNT5, S100A14, PROS1, PARM1

Column: 41598_2021_91742_MOESM4_ESM.xlsx-mild_mix_female-ctl_vs_mildEx_all; 41598_2021_91742_MOESM2_ESM.xlsx-mild_mix_female-ctl_vs_mildEx_all
Caption: are the unique DEGs in either E and A sub-phenotypes of COPD (see Table **S4**)  Supplementary Table S4C
Genes (106): KDELR3, LMO3, MUC13, FKBP11, EFNB2, BACE2, DPYSL3, MT-ND5, SLC26A2, LONP1, ZDHHC1, PROS1, WNT5B, S100P, SHARPIN, MT-ND1, KCNE3, TFCP2L1, GALNT7, CLDN10, COXFA4L3, ANAPC11, CRACR2A, ATP1B3, FGFBP1, UNC93B1, PARM1, ORAI1, LAMP3, ZNF853, KRT23, MUC5AC, SLC39A8, TM4SF1, CEACAM5, BIRC3, KRT6A, FUT3, ASTN2, IDO1, ATOH8, FOLR1, TNC, TCN1, CX3CL1, GALNT5, SERPINB4, CEACAM6, MT3, HSD17B13, CORO1C, NEK6, CYP1B1, GAS6, NQO1, TNS3, CLU, IL1B, PFKL, CCDC8, ANXA3, SERPINB7, S100A14, DSC3, GABBR1, MTHFD2, ATP6V1B1, SAMD9, EPB41L2, CA12, S100A2, DEGS2, SCARA3, UPK1B, AKR1C2, CYP27A1, SERPINB5, CD44, PTAFR, HDAC9, IRAK3, AGR2, SAA1, WARS1, PER3, SRD5A3, DUOX2, GMDS, CYP2A13, DNER, SLC5A8, SRPX2, SSNA1, XAB2, SAT1, SCGB1A1, PAM, CFB, WNK2, VGLL3, AP2B1, SLIT2, UCHL1, FHOD3, HK2, SACK1D

Column: 41598_2021_91742_MOESM4_ESM.xlsx-mild_mix_female-ctl_vs_mild_mild_Ex_all; 41598_2021_91742_MOESM2_ESM.xlsx-mild_mix_female-ctl_vs_mild_mild_Ex_all
Caption: are the unique DEGs in either E and A sub-phenotypes of COPD (see Table **S4**)  Supplementary Table S4C
Genes (208): GALNT6, FKBP5, PTPRH, FHOD1, DUOX2, KDELR3, BCL2A1, LTF, XAB2, MFSD2A, GALM, CSTA, MT3, IRAK3, KCNA1, S100P, MT-ND2, MT-ND5, PFKL, ADGRF5, HLA-DRB1, SAA2, CX3CL1, SAT1, AGR2, LYPD2, MUC13, TIMP4, BIRC3, PSCA, TLR2, ZDHHC1, S100A14, CLU, GALNT7, KIF19, FHOD3, KLHL6, ZNF703, ORAI1, S100A2, CCDC81, MTHFD2, MSMB, FUT3, LMO3, ARRB1, BACE2, HSD17B13, PTGFR, SERPINB5, KRT6A, CEACAM5, MT-CO3, SCGB3A1, MSLN, BPIFB1, MXD1, EFNB2, MUC5AC, BHLHE41, SRD5A3, SLC41A1, AZGP1, CLDN8, PILRB, CXCL8, SRPX2, SLIT2, TTC16, SEC14L3, FAM107A, SLC39A8, DPP4, ATP1B3, ANXA3, CXCL9, CFB, MT-ATP8, SLC26A2, SLC5A8, ITM2C, CCDC8, TCN1, CYP2A13, TNS3, PITPNM1, TST, ZG16B, S100A8, PTAFR, MT-ATP6, CRACR2A, IL1B, CD44, ASTN2, CORO1C, EFNB3, PDLIM4, WNK2, INTS1, DSC3, S100A16, ANAPC11, MT-ND1, PAM, ZNF853, SGK1, SACK1D, FOLR1, GAS6, HCLS1, LONP1, HDAC9, DNER, AGPAT4, SCGB1A1, ITGA6, NEK6, SRGN, FGFBP1, LLGL2, SNTB1, GPT2, CEACAM6, HHLA2, BPIFB2, SAA1, ITM2A, GBP5, NAMPT, GALNT5, SCARA3, ATP10B, CYP27A1, GSTA2, SERPINA1, GMDS, SERPINB2, UCHL1, DGCR6, CYP1B1, UNC93B1, CA12, ALS2CL, PROS1, LAMP3, FKBP11, DPYSL3, PARM1, PLEK, CAPS, PPP1R16B, LRPAP1, HSPB1, ATOH8, MAOB, TFCP2L1, KRT23, VGLL3, AP2B1, COXFA4L3, TNC, HK2, NQO1, UPK1B, SSNA1, IDO1, AQP9, PRR4, CDH26, MT-ND6, MX2, SERPINB7, SDK1, TMEM178A, TIMP3, ELFN2, SCAF1, EPB41L2, SAMD9, UBD, SPEF1, WNT5B, SAMD15, WARS1, SERPINB8, SHARPIN, PLPPR3, METRN, TM4SF1, CYP2F1, DEGS2, MT-CO1, FXYD6, CLDN10, ECRG4, GABBR1, IL1RN, GPX2, SERPINB4, MT-CYB, PER3, EPHX1, CD109, AKR1C2, KCNE3, ATP6V1B1

Column: 41598_2021_Article_91742.nxml--gene_name
Caption: versus A-dominant female COPD revealed as top DEG (twofold higher compared to control) the BST**2**  Top and informative differential genes unique to E and A sub-phenotypes of female COPDTop DEGs unique to the E sub-phenotypectl vs EFGFBP1TPSB2CDC20BANKRD18ACPA3TPSAB1FKBP5SERPINB2Top DEGs unique to the A sub-phenotypectl vs ABST2
Genes (9): CPA3, SERPINB2, ANKRD18A, FKBP5, TPSAB1, TPSB2, FGFBP1, CDC20B, BST2

Column: 41598_2021_91742_MOESM2_ESM.xlsx-E_A_male-Unnamed_0
Caption: samples (see supplement DEGs in mixed and mild sub-phenotypes of female COPD and Tables **S4**)  Supplementary Table S4A
Genes (73): FMO2, LAMB3, KLK10, SERPINB5, ASTN2, NXF1, CYP2A13, TFCP2L1, CLK1, CCDC81, RARRES1, FOLR1, CLCA2, SLC5A8, RPLP1, SCGB1A1, UGT2A1, GALM, MAOB, CA12, NTS, TNC, SCARA3, EFNB3, MT1E, CEACAM5, SEC14L3, ECRG4, SGK1, LMO3, MSLN, FHOD3, SAT1, HSD17B13, FUT3, KRT23, INPP4B, WFS1, STEAP4, CES1, LTBP3, CORO2B, PTGFR, SAA2, MUC13, PROS1, LTF, CXCL8, FABP6, UPK1B, ADH1C, SLC26A2, SAA1, PTN, DPYSL3, MUC4, C14orf132, PSCA, ANXA3, C16orf89, PARM1, CCNL2, IRAK3, TNS3, FCGRT, EPHX1, SRGN, CYP2F1, TCN1, GSTA2, FXYD1, CLU, S100A9

Column: 41598_2021_91742_MOESM2_ESM.xlsx-E_A_male-Unnamed_12
Caption: samples (see supplement DEGs in mixed and mild sub-phenotypes of female COPD and Tables **S4**)  Supplementary Table S4A
Genes (96): SERPINB5, TMEM178A, PSCA, SEC14L3, SAA1, NUDT14, CORO2B, GBP3, HSD17B13, PTGFR, CD163, GPC1, S100A8, PI3, CSTA, ECRG4, FHOD3, SLC26A2, RARRES1, SLITRK6, CKB, CYP2A13, SERPINA3, PRR4, BIRC3, DGKA, PROS1, CA12, SLC5A8, NTS, SCN4B, SLC41A1, PDLIM4, CCNL1, ATP6V1B1, CSF3R, TFCP2L1, SCGB1A1, HBB, PTPRC, WNT5B, S100P, CXCL8, SAA2, SGK1, CCDC81, CCDC8, LTF, HSPB1, RPLP1, CEACAM5, GSTA2, TM4SF1, S100A9, ADGRF5, FOLR1, FOS, C16orf89, MSMB, VHL, RPS15, SERPINB4, RPLP2, NKX3-1, RPS17, ORAI1, FGFBP1, SLA, SRGN, KRT23, TCN1, F3, ANXA3, ITM2A, CD53, PPDPF, PTN, MUC4, NHERF2, RDH10, UGT2A1, ISLR, DPP4, IRAK3, TNS3, TNC, CIMIP2A, LMO3, CLDN8, UPK1B, FKBP5, MUC13, C16orf54, KRT6A, CXCR4, CYP2F1

Column: 41598_2021_91742_MOESM2_ESM.xlsx-E_A_male-Unnamed_24
Caption: samples (see supplement DEGs in mixed and mild sub-phenotypes of female COPD and Tables **S4**)  Supplementary Table S4A
Genes (173): CYP2A13, MT-CO2, RAB8B, TRIB2, SELL, SSBP4, GALNT4, PLEK, CXCR4, TM4SF1, CSF3R, KRT13, ZEB2, TLR2, FUT2, SCGB3A1, LCP2, IRAK3, SLC5A8, FGFBP1, RARRES1, PNMA8A, F3, RESF1, ZFP36, SERPINB3, SERPINA3, CXCL1, ITGA6, CCDC81, SERPINB2, SPP1, CAPS, DUSP1, METRN, GSTA2, ANXA3, CSTA, SYT8, SAT1, MAFF, PTN, CXCR2, KRT6A, KCNE3, TCN1, FPR1, BPIFB2, ITPRID2, FOLR1, FAM3B, SAA2-SAA4, MGMT, SLC25A25, TMSB10, RGS2, SGK1, RDH10, UTP20, LPCAT1, SEC14L3, PTPRH, GBP2, HDAC9, EPB41L2, GAS6, BIRC3, FKBP5, CELF2, CD44, MT1G, ATP6V1B1, IRS2, FUT3, PLEKHG1, SRPX2, SULT2B1, ADGRF5, CRIP1, BCAM, KLF4, SERPINB7, MTHFD2, IFIT3, CLDN8, MXD1, SERPINB11, ITGAX, CORO2B, INPP4B, IFITM2, HCAR2, RPS17, S100A8, HCLS1, TNC, MNDA, SERPINB5, SOCS3, KLF9, UPK1B, IER3, SAA2, SRGN, DDAH2, HBB, TMEM176B, RGS1, RNASE1, MT-ND3, VGLL3, JAG2, MGP, SLC2A3, GPRC5A, FER1L6, ATP10B, FGL2, SAA1, PRR4, SERPINB8, FHOD3, ISLR, C16orf89, THBS1, PTGFR, ASRGL1, MUC13, GBP5, DPP4, DUOX2, MPEG1, TNFRSF1B, DSC3, PDLIM4, S100A14, AZGP1, FCGR3B, TFCP2L1, IDO1, DEFB1, POC1B-GALNT4, PIK3AP1, GCNT3, SLC6A14, SERPINB4, FCGR2A, NTS, SCGB1A1, KRT23, ICAM1, CORO1C, MFSD2A, CHLSN, TCIM, DUSP5, PTAFR, AIF1, CA12, COXFA4L3, SLC26A4, NKX3-1, PSCA, CXCL8, IL20RB, CEACAM5, TMEM178A, NAMPT, SLA, IL1B, PTPRC, HSD17B13, SLC26A2

Column: 41598_2021_91742_MOESM2_ESM.xlsx-E_A_male-Unnamed_36
Caption: samples (see supplement DEGs in mixed and mild sub-phenotypes of female COPD and Tables **S4**)  Supplementary Table S4A
Genes (237): SLC6A14, ASRGL1, INPP4B, POC1B-GALNT4, THBS1, TFCP2L1, PARM1, MUC13, SERPINB2, KLK10, SERPINB11, MAOB, UTP20, LTF, KRT23, FHOD3, LTBP3, TNS3, MSLN, RESF1, UGT2A1, ECRG4, HCLS1, MT-CO2, FABP6, CSF3R, WFS1, SERPINA3, RAB8B, CLU, LMO3, TMEM176B, CXCR4, PLEKHG1, MSMB, CXCL1, SLC41A1, KCNE3, DGKA, SERPINB3, RGS2, CSTA, VHL, GBP2, GBP5, CIMIP2A, TCN1, LCP2, PSCA, IFIT3, NXF1, SOCS3, IRS2, AIF1, GCNT3, CD53, MUC4, SLC5A8, IRAK3, ASTN2, SERPINB7, SERPINB8, CORO1C, FMO2, ATP6V1B1, FOS, ITGAX, MAFF, AZGP1, HCAR2, KRT6A, ISLR, FCGR2A, SELL, MT1G, RARRES1, HBB, TNFRSF1B, MGP, S100A9, PPDPF, GPRC5A, LAMB3, VGLL3, UPK1B, GAS6, CYP2A13, CCDC8, PDLIM4, IFITM2, CES1, MPEG1, FAM3B, PTPRH, DUSP5, SCGB1A1, DDAH2, EPB41L2, C16orf54, PIK3AP1, MGMT, NAMPT, LPCAT1, RGS1, BIRC3, S100A14, GALM, EPHX1, GBP3, SAA1, SLITRK6, CD44, SGK1, SRGN, FUT2, KRT13, FER1L6, FPR1, SAA2, TCIM, RPLP2, MXD1, DEFB1, HSD17B13, SAT1, COXFA4L3, DSC3, TMSB10, JAG2, CEACAM5, NUDT14, TMEM178A, CLDN8, FCGRT, RNASE1, RDH10, CHLSN, FGFBP1, ADGRF5, SERPINB5, PTPRC, CKB, SRPX2, PI3, RPS17, ADH1C, HDAC9, CD163, CLCA2, WNT5B, CRIP1, MNDA, PTAFR, SCARA3, SAA2-SAA4, CAPS, TM4SF1, CELF2, METRN, IL1B, SLC26A2, CORO2B, ZEB2, F3, EFNB3, CYP2F1, GPC1, DPP4, RPS15, MT1E, S100A8, PLEK, FGL2, KLF9, ITM2A, CCNL2, PNMA8A, GSTA2, SEC14L3, FUT3, SYT8, BPIFB2, CXCL8, FOLR1, BCAM, MFSD2A, ATP10B, PRR4, TNC, HSPB1, SLC2A3, KLF4, S100P, SCGB3A1, C16orf89, SERPINB4, IL20RB, IDO1, RPLP1, CXCR2, SLC26A4, FXYD1, C14orf132, FKBP5, IER3, CLK1, PROS1, SLC25A25, ITGA6, TLR2, CCNL1, CA12, MT-ND3, NKX3-1, NTS, ITPRID2, FCGR3B, PTN, DPYSL3, SULT2B1, GALNT4, STEAP4, ZFP36, SLA, NHERF2, SCN4B, SPP1, ANXA3, DUOX2, CCDC81, TRIB2, ICAM1, SSBP4, DUSP1, ORAI1, MTHFD2, PTGFR

Column: 41598_2021_91742_MOESM2_ESM.xlsx-E_A_male-Unnamed_39
Caption: samples (see supplement DEGs in mixed and mild sub-phenotypes of female COPD and Tables **S4**)  Supplementary Table S4A
Genes (50): FUT2, STEAP4, S100P, NSUN7, DMXL2, SAA1, C16orf89, MUC4, KLHL6, CAPS2, FHOD3, DNAH5, MT-CO2, MT-ND1, ADAM28, SCGB1A1, CYP2F1, KRT23, CEP290, PROS1, POC1B-GALNT4, MT-ND2, NEK6, SAA2, FUT3, TNS3, CORO2B, ANXA3, NTN4, LMO3, SGK1, CLU, AGBL2, SCARA3, IFITM2, TCN1, IGFBP5, SLC6A14, ALS2CL, CES1, TIMP1, CA12, TFCP2L1, CREBZF, CEACAM5, MDN1, EFNB3, NKX3-1, MUC15, INPP4B

Column: 41598_2021_91742_MOESM2_ESM.xlsx-E_A_male-Unnamed_51
Caption: samples (see supplement DEGs in mixed and mild sub-phenotypes of female COPD and Tables **S4**)  Supplementary Table S4A
Genes (81): MFSD2A, TFCP2L1, IFITM2, CD55, SLC26A2, RPL8, SSR4, CSTA, MT-CO2, FGFBP1, CCDC81, CLU, WNT5B, TNC, SEMA5A, TNS3, CLDN8, LCN2, C16orf89, PTN, ANOS1, NKX3-1, SAA1, S100A14, MT-ND5, CHST6, CEACAM5, SKAP2, SERPINA3, RPLP1, FOLR1, TCN1, NEK6, MUC13, TDRP, LCP2, MT-ND1, FUT3, BPIFB2, MT-CO1, ITGAX, F3, DGKA, GPT2, NTS, MT-ATP6, SIK1, FAU, ANXA3, CSF3R, MT-CO3, ETFB, RDH10, FMO2, DPP4, S100P, MARCKSL1, NTN4, KLF9, TIMP1, CA12, AKR1C2, MXD1, CXCL8, KRT23, SGK1, PTGFR, FKBP5, IER3, TSC22D3, HCLS1, SLC25A25, SCGB1A1, ISLR, CXCR4, SAT1, IRAK3, SLITRK6, PER3, BIRC3, GALM

Column: 41598_2021_91742_MOESM2_ESM.xlsx-E_A_male-Unnamed_63
Caption: samples (see supplement DEGs in mixed and mild sub-phenotypes of female COPD and Tables **S4**)  Supplementary Table S4A
Genes (99): FHOD3, DPP4, S100P, CD163, CYP2A13, IER3, WDR72, KLF4, CA12, PRR4, KLF9, HCAR2, DUOX2, SGK1, SLC25A25, CALML3, SLC6A14, SELL, CASP1, UTP20, AZGP1, LPCAT1, JOSD2, ITGA6, ADGRG3, ELFN2, MT-ND3, TNC, MXD1, UBXN6, ADGRF5, SLC26A2, HLF, FOSL2, ITGAX, NTN4, MGMT, MNDA, PTAFR, CX3CL1, DNAJC12, CTXN1, SAA1, S100A14, POC1B-GALNT4, KCNE3, TCIM, THBS1, PTN, IRAK3, FGFBP1, MT-ND5, CEACAM5, AKR1C2, EDEM3, CSTA, TM4SF1, MT-ND1, GBP5, ITPRID2, SAT1, SERPINA3, F3, NOP53, IFITM2, CD36, PLAAT2, HCAR3, GALNT4, RGS2, FER1L6, ATF3, TMSB10, MT-CO2, PSCA, PTGFR, BAIAP3, GBP2, HCLS1, FMO2, IRS2, APRT, KRT23, TCN1, TMEM176B, FKBP5, CAPS, PKP2, NKX3-1, ABRACL, CHLSN, SERPINB8, ETS2, MT-CO1, SERPINB11, UPK1B, TFCP2L1, ATP6V1B1, SCGB1A1

Column: 41598_2021_91742_MOESM2_ESM.xlsx-E_A_male-Unnamed_75
Caption: samples (see supplement DEGs in mixed and mild sub-phenotypes of female COPD and Tables **S4**)  Supplementary Table S4A
Genes (169): SIK1, CEP290, THBS1, APRT, AKR1C2, KLF4, IRS2, PTGFR, MT-ND5, PER3, BAIAP3, TMSB10, ADAM28, UTP20, CLU, CREBZF, CCDC81, ATP6V1B1, MT-CO1, HCAR3, TNS3, TSC22D3, GALNT4, ADGRF5, CTXN1, GBP2, UBXN6, AZGP1, ITGA6, PSCA, CXCR4, ADGRG3, NTN4, MARCKSL1, ITGAX, LMO3, PTAFR, TIMP1, KCNE3, LCN2, NKX3-1, HCLS1, SKAP2, ABRACL, CLDN8, CSF3R, SGK1, CHST6, FGFBP1, MGMT, MUC15, WDR72, HCAR2, ITPRID2, STEAP4, S100P, PRR4, NOP53, FUT3, CSTA, CX3CL1, MXD1, IRAK3, CD55, CASP1, SERPINB8, DUOX2, TDRP, SEMA5A, ETS2, RPLP1, ANOS1, PKP2, MT-ATP6, GPT2, SAA1, RGS2, CD163, IGFBP5, FUT2, CAPS2, SCARA3, ETFB, GBP5, FHOD3, PLAAT2, RDH10, CES1, CYP2A13, UPK1B, IFITM2, CORO2B, MUC13, MDN1, ANXA3, SLITRK6, CHLSN, MUC4, WNT5B, PTN, DGKA, SAT1, MFSD2A, TNC, ATF3, SLC25A25, CA12, CXCL8, SLC26A2, FOLR1, CYP2F1, MT-ND2, TCIM, ELFN2, EFNB3, SAA2, LCP2, RPL8, NEK6, SERPINA3, FMO2, LPCAT1, BPIFB2, FKBP5, JOSD2, MT-CO3, POC1B-GALNT4, DPP4, ALS2CL, CD36, TFCP2L1, DMXL2, TCN1, AGBL2, DNAJC12, SSR4, SCGB1A1, S100A14, DNAH5, PROS1, FER1L6, KLHL6, INPP4B, FAU, CAPS, MT-ND1, SLC6A14, SELL, CALML3, CEACAM5, MT-CO2, C16orf89, KRT23, HLF, ISLR, TM4SF1, FOSL2, MNDA, SERPINB11, GALM, KLF9, NSUN7, NTS, MT-ND3, TMEM176B, EDEM3, BIRC3, F3, IER3

Column: 41598_2021_91742_MOESM2_ESM.xlsx-E_A_male-Unnamed_78
Caption: samples (see supplement DEGs in mixed and mild sub-phenotypes of female COPD and Tables **S4**)  Supplementary Table S4A
Genes (159): ANOS1, HCLS1, TLR2, SERPINB7, TCN1, TNS3, CSTA, LPCAT1, SAA1, SCN4B, RNASE1, IFITM2, MT1E, MT-ND2, SLA, BIRC3, ISLR, PTAFR, ABRACL, GBP2, MXD1, CXCR4, S100A8, TMEM178A, S100A14, ADH1C, C16orf54, NKX3-1, MARCKSL1, IGFBP5, CCDC81, VGLL3, FMO2, S100P, MT-ND1, FXYD1, ADGRF5, DUOX2, PER3, NSUN7, IL1B, ITGAX, MT-CO3, FUT2, FCGR2A, IRAK3, C16orf89, DPP4, MT-CO1, MFSD2A, CLDN8, MGP, LCN2, FCGR3B, BPIFB2, SAA2, BAIAP3, RGS2, SEC14L3, GALM, LTBP3, MSLN, IDO1, CES1, NTS, PRR4, DNAH5, PTN, LCP2, MT-ND3, S100A9, WNT5B, FOLR1, DNAJC12, CXCL1, CD163, FGL2, FPR1, SLC2A3, ADGRG3, RARRES1, FUT3, UPK1B, PSCA, CXCL8, AKR1C2, EPB41L2, PLAAT2, SERPINA3, HBB, TMEM176B, MT-CO2, CEACAM5, SLC26A2, SELL, FGFBP1, IRS2, HSD17B13, CSF3R, AZGP1, ELFN2, IER3, KRT6A, TMSB10, MUC13, MNDA, CELF2, FKBP5, SLC5A8, TDRP, PROS1, SLITRK6, SRGN, CYP2A13, CA12, GSTA2, CORO2B, UGT2A1, SYT8, CXCR2, MT1G, ICAM1, SCGB1A1, ASTN2, CASP1, FHOD3, MT-ND5, HCAR3, MPEG1, COXFA4L3, SOCS3, PTGFR, LTF, THBS1, EFNB3, SGK1, SCGB3A1, MUC15, TIMP1, ADAM28, GBP5, TNFRSF1B, JOSD2, ITGA6, SLC26A4, TFCP2L1, MT-ATP6, ATP6V1B1, MUC4, PI3, SCARA3, CD53, SAT1, MAOB, PLEK, CTXN1, STEAP4, HLF, SEMA5A

Column: 41598_2021_91742_MOESM2_ESM.xlsx-E_A_females-Unnamed_0
Caption: samples (see supplement DEGs in mixed and mild sub-phenotypes of female COPD and Tables **S4**)  Supplementary Table S4A
Genes (67): DPYSL3, FUT2, KLF4, KCNA1, MSLN, BST2, AKR1C2, CLDN8, ANXA3, S100P, AGR2, SCGB1A1, PROS1, GSTA2, KCNE3, LMO3, PRKX, RAB6B, IRAK3, ADGRF5, TMEM45A, DGKA, GMDS, GALNT7, GPT2, MLPH, CYP1B1, TM4SF1, CEACAM5, CPA3, FGFBP1, EPHX1, PARM1, CYP27A1, S100A16, DPP4, FUT3, ANXA6, EFNB3, CEACAM6, PRDX5, MT-ND2, SERPINB7, TFCP2L1, CLU, CCDC81, HSD17B13, TNS3, SERPINB5, ITPRIPL2, KRT23, OSBPL6, MAOB, CYP2A13, CD44, KLHL6, CCDC8, INPP4B, POU2AF1, SLIT2, S100A14, LPAR3, SLC41A1, HHLA2, GPRC5A, UPK1B, TNC

Column: 41598_2021_91742_MOESM2_ESM.xlsx-E_A_females-Unnamed_11
Caption: samples (see supplement DEGs in mixed and mild sub-phenotypes of female COPD and Tables **S4**)  Supplementary Table S4A
Genes (87): PARM1, CCDC81, LTF, SERPINB5, FGFBP1, DPYSL3, TNC, CDC20B, CCDC8, MFSD2A, PROS1, TMEM45A, SRPX2, ITM2A, RAB6B, TM4SF1, TNS3, SCGB1A1, CEACAM6, CLDN8, SERPINB4, KIT, MUC15, CPA3, PLPPR3, SERPINB13, UPK1B, CYP2A13, EPS8L1, DSC3, HHLA2, HCAR2, UNC93B1, FKBP5, ST8SIA4, CCNA1, SLIT2, MSLN, MT-ND1, CSTA, CLDN9, ADH1C, HSD17B13, S100P, KCNA1, BPIFB2, GPRC5A, FUT3, CA12, SERPINB2, LMO3, ADGRF5, S100A14, GSTA2, AKR1C2, CLU, ANXA6, ANXA3, OSBPL6, CEACAM5, TFCP2L1, CYP1B1, FABP6, CD44, S100A16, DGKA, SLC5A8, KCNMB2, CELF2, FHL1, TMPRSS4, FHOD3, MAOB, GPT2, SLAMF7, WNT5B, VGLL3, PTGFR, RNASE1, SERPINB7, IRAK3, TSC22D3, SLC26A2, PILRB, EMP1, ECRG4, TCN1

Column: 41598_2021_91742_MOESM2_ESM.xlsx-E_A_females-Unnamed_22
Caption: samples (see supplement DEGs in mixed and mild sub-phenotypes of female COPD and Tables **S4**)  Supplementary Table S4A
Genes (87): TPSAB1, EPS8L1, TCN1, CCNA1, ENPP3, S100A14, AZGP1, VGLL3, CA12, SERPINB7, DPYSL3, ITM2A, ATP6V1B1, SLIT2, ST8SIA4, CYP2A13, LTF, DSC3, SLC5A8, DGKA, BEST4, IL20RB, GRIN3B, PTPRH, TMEM120B, ISLR, TPSB2, MICAL1, IGFBP3, MYADM, S100A2, FUT3, PIEZO2, EMP1, CD109, HCAR2, CLDN8, SGK1, TNS3, GALNT5, TM4SF1, PROS1, UPK1B, FER1L6, FKBP5, CD44, ARRDC2, FHOD3, CELF2, TMEM45A, FGFBP1, SRPX2, GPT2, SERPINB5, IRAK3, SLC26A2, ITGA6, ADPRS, MFSD2A, ATP13A4, SCGB1A1, CCDC8, CDC20B, ANXA6, ITGAX, GCNT3, TMEM64, KRT6A, ANXA3, FAM3B, PTGFR, SERPINB2, COXFA4L3, KCNMB2, HSD17B13, C14orf132, NEK6, BIRC3, TFCP2L1, ANKRD18A, GPRC5A, SERPINB13, EPB41L2, TSC22D3, CEACAM5, RAPGEFL1, BPIFB2

Column: 41598_2021_91742_MOESM2_ESM.xlsx-E_A_females-Unnamed_33
Caption: samples (see supplement DEGs in mixed and mild sub-phenotypes of female COPD and Tables **S4**)  Supplementary Table S4A
Genes (145): VGLL3, CPA3, HCAR2, EPB41L2, COXFA4L3, DPP4, GMDS, BIRC3, FABP6, SLC26A2, AGR2, FER1L6, SERPINB2, S100A14, ADH1C, FKBP5, TNS3, PIEZO2, ISLR, S100P, BPIFB2, KCNMB2, CD44, ATP6V1B1, SERPINB4, TCN1, S100A16, NEK6, SLC5A8, DPYSL3, SGK1, EPHX1, CLDN8, CLDN9, PTPRH, IRAK3, ST8SIA4, HHLA2, ANXA3, CELF2, GPT2, C14orf132, ITPRIPL2, ECRG4, TMEM120B, FUT2, ADGRF5, FHL1, GRIN3B, GALNT5, ATP13A4, ITGA6, BEST4, CDC20B, LTF, CSTA, TMPRSS4, RAPGEFL1, BST2, MAOB, TMEM45A, SLC41A1, AKR1C2, FAM3B, TPSAB1, GCNT3, KLHL6, PLPPR3, FHOD3, MLPH, TPSB2, TM4SF1, HSD17B13, PILRB, EMP1, CYP1B1, ITM2A, MT-ND1, EFNB3, TMEM64, TNC, CLU, DGKA, KRT6A, OSBPL6, ANKRD18A, CD109, CCDC8, SERPINB7, PARM1, UNC93B1, CYP27A1, FUT3, MYADM, SERPINB13, MT-ND2, POU2AF1, SRPX2, GSTA2, KCNE3, CCNA1, RNASE1, ARRDC2, INPP4B, LPAR3, MUC15, SLAMF7, CA12, IGFBP3, RAB6B, DSC3, PRKX, GPRC5A, GALNT7, ANXA6, PTGFR, MFSD2A, SLIT2, KRT23, PROS1, UPK1B, SCGB1A1, MICAL1, CCDC81, EPS8L1, AZGP1, CEACAM6, TSC22D3, S100A2, CEACAM5, ITGAX, ADPRS, CYP2A13, WNT5B, KIT, PRDX5, IL20RB, LMO3, KLF4, TFCP2L1, ENPP3, KCNA1, SERPINB5, MSLN, FGFBP1

Column: 41598_2021_91742_MOESM2_ESM.xlsx-E_A_females-Unnamed_36
Caption: samples (see supplement DEGs in mixed and mild sub-phenotypes of female COPD and Tables **S4**)  Supplementary Table S4A
Genes (60): TFCP2L1, CEACAM6, GPRC5A, KRT23, CDC20B, CYP27A1, ITPRID2, MSLN, RAB6B, HEATR5A, OSBPL6, TNC, TMEM181, ENTPD4, ASAP2, FUT3, SERPINB5, GMDS, LPAR3, DSC3, FGFBP1, S100P, SFN, TM4SF1, DPYSL3, CPA3, FHL1, UTP20, CORO1C, SUSD4, MIPOL1, CCDC81, DGKA, SH3D19, DSG2, TANC2, MAOB, CYP1B1, CCDC8, GALNT4, GALNT5, CEACAM5, S100A14, CD44, ADAM9, GSTA2, CLU, FUT2, GPT2, MFSD2A, DNAJC12, TDRP, CEMIP2, SLC41A1, UPK1B, POC1B-GALNT4, S100A16, WNT5B, PARM1, EIF2AK3

Column: 41598_2021_91742_MOESM2_ESM.xlsx-E_A_females-Unnamed_47
Caption: samples (see supplement DEGs in mixed and mild sub-phenotypes of female COPD and Tables **S4**)  Supplementary Table S4A
Genes (70): UPK1B, MSLN, CEACAM5, FMO2, CCNA1, SGK1, CDC20B, ANXA6, S100A16, SERPINB5, MFSD2A, TFCP2L1, LMO3, MAOB, SERPINB4, S100A14, CYP4X1, STEAP4, TDRP, ADH1C, IGFBP3, SLC51A, MUC5AC, CA12, SLIT2, DPYSL3, MUC15, CELF2, CPA3, WNT5B, CCDC81, SRPX2, SFN, TM4SF1, CYP1B1, TNC, LPAR3, PROS1, OSBPL6, GPRC5A, GPT2, DGKA, DSC3, SLC26A2, CLDN8, SLC5A8, VGLL3, FHL1, FUT3, CSTA, SCGB1A1, TNS4, CD44, FGFBP1, CCDC8, TGM2, EPS8L1, SERPINB2, TMEM45A, RAB6B, ITM2A, KIT, KRT23, HHLA2, FHOD3, FKBP5, SERPINB13, FABP6, PTGFR, KCNMB2

Column: 41598_2021_91742_MOESM2_ESM.xlsx-E_A_females-Unnamed_58
Caption: samples (see supplement DEGs in mixed and mild sub-phenotypes of female COPD and Tables **S4**)  Supplementary Table S4A
Genes (74): FGFBP1, DGKA, HSD17B13, ST8SIA4, FHOD3, HFE, PTPRH, DPP4, CELF2, TFCP2L1, UPK1B, S100A2, GCNT3, ANXA6, EPB41L2, ATP13A4, SCGB1A1, SLIT2, SERPINB2, TPSAB1, H2BC12, CA12, GSN, GPRC5A, SLC5A8, FUT3, S100A14, KRT6A, SFN, CEACAM5, DPYSL3, CDC20B, LMO3, FAM3B, TGFBR3, MYADM, SERPINB7, C14orf132, MUC4, ITGA6, DSC3, FKBP5, GSTA2, MX2, PROS1, SERPINB5, EPS8L1, TM4SF1, FUT6, RNF145, ANLN, SRPX2, SLC51A, HCAR2, VGLL3, CCDC8, ITM2A, RAPGEFL1, PIEZO2, MFSD2A, GPT2, TNS3, BIRC3, EMP1, GRAMD2A, SERPINB13, BICC1, SNTB1, ACADVL, IGFBP3, TSC22D3, CLDN8, PTGFR, DAPK1

Column: 41598_2021_91742_MOESM2_ESM.xlsx-E_A_females-Unnamed_68
Caption: samples (see supplement DEGs in mixed and mild sub-phenotypes of female COPD and Tables **S4**)  Supplementary Table S4A
Genes (17): TMEM181, DSG2, DNAJC12, HEATR5A, ADAM9, CEMIP2, SH3D19, UTP20, GALNT5, DSC3, ENTPD4, ASAP2, ITPRID2, POC1B-GALNT4, GALNT4, EIF2AK3, TANC2

Column: 41598_2021_91742_MOESM2_ESM.xlsx-E_A_females-Unnamed_69
Caption: samples (see supplement DEGs in mixed and mild sub-phenotypes of female COPD and Tables **S4**)  Supplementary Table S4A
Genes (118): PARM1, GSTA2, GPT2, EMP1, TGM2, GSN, SERPINB13, PTGFR, CD44, SLC26A2, DPYSL3, GRAMD2A, SERPINB2, HSD17B13, PIEZO2, HCAR2, RAPGEFL1, DGKA, DSC3, CCNA1, RAB6B, CYP4X1, CSTA, ACADVL, SLC41A1, CCDC8, MAOB, MFSD2A, CCDC81, ITM2A, KRT6A, TDRP, FABP6, HHLA2, EPS8L1, C14orf132, CDC20B, PTPRH, SFN, EPB41L2, SLC51A, ATP13A4, SRPX2, WNT5B, TNS3, KRT23, S100A16, TM4SF1, FKBP5, ANLN, SCGB1A1, SLIT2, SLC5A8, SERPINB7, FUT3, PROS1, S100A14, GMDS, MIPOL1, KIT, LMO3, FHL1, TNS4, CLU, CLDN8, MSLN, CPA3, CYP27A1, MX2, FMO2, RNF145, GCNT3, MUC4, KCNMB2, CEACAM5, SERPINB5, LPAR3, CA12, UPK1B, TSC22D3, STEAP4, ST8SIA4, FHOD3, S100P, HFE, TNC, ITGA6, GPRC5A, S100A2, TGFBR3, SERPINB4, ADH1C, TMEM45A, MUC15, CELF2, CEACAM6, BICC1, OSBPL6, DPP4, FGFBP1, IGFBP3, CYP1B1, SGK1, MYADM, MUC5AC, FAM3B, CORO1C, DAPK1, VGLL3, FUT6, TFCP2L1, H2BC12, SNTB1, ANXA6, SUSD4, FUT2, TPSAB1, BIRC3
